Gene lists read by software from the paper's tables and supplementary files (Rummagene). Names were converted to human gene symbols, whatever the organism studied; row order is not kept.

Genes (8): AIM2 DDX41 EIF2AK2 IFI16 LRRFIP1 MRE11 NLRP3 NOD2
Column: ADVS-7-1902599.nxml--Sensor
Caption: ISG signatures traced in autoinflammatory and autoimmune conditions involve the contribution of nucleic acid‐sensing pathways.1**2**  Cytosolic nucleic acid sensors and immunotherapyNLRP3PKRIFITNOD2ZBP1/DAILRRFIP1DDX41Ku70/80MRE11DNA‐PKAIM2IFI16Pol IIISox2cGAS

Paper: PMC7080523
